Gene lists read by software from the paper's tables and supplementary files (Rummagene). Names were converted to human gene symbols, whatever the organism studied; row order is not kept.

Genes (6): AP5S1, ASAP3, KLHL25, SDHAF2, SLC8B1, TFAP4
Column: pone.0299198.s001.docx-0-Gene

Genes (19): ALAD, ASAP3, BLCAP, CDK6, CPNE3, DENND10, FLNA, G6PD, HSP90B1, ILK, KLHL25, MIDN, OXNAD1, PLLP, RITA1, SIRT2, STXBP1, TM7SF2, TOP1
Column: pone.0299198.s004.xlsx-Up_NaBonly_padj0_05_pub-Gene_Name

Genes (20): ALAD, ASAP3, BLCAP, CDK6, CPNE3, DENND10, FLNA, G6PD, HSP90B1, ILK, KLHL25, MIDN, OXNAD1, PLLP, RITA1, SIRT2, SLC8B1, STXBP1, TM7SF2, TOP1
Column: pone.0299198.s004.xlsx-Up_NaBonly_padj0_05_pub-GeneID

Genes (53): ANP32B, AP5S1, ARCN1, ATP13A1, ATXN2L, BAZ1B, CCDC86, CHD8, CKAP5, DDX21, DIDO1, DTX1, EFTUD2, EIF5, FMC1-LUC7L2, GNPNAT1, KANSL1, KCMF1, LARP1, MATR3, MAU2, MRPL58, MYSM1, NDST1, NEDD8-MDP1, NSMAF, NUP42, PES1, POLE3, PSMD7, PTPN7, PUM3, RAD23B, RCC2, RUNX1T1, SENP6, SIN3B, SLC16A7, SLC38A1, SLC38A2, SLC7A1, SMAD4, SMARCA4, SORL1, TASOR, TCOF1, TFAP4, TTC17, USP47, WDR12, XPO6, ZNF146, ZNF451
Column: pone.0299198.s005.xlsx-Down_NaBonly_padj0_05_for_pub-Gene_Name

Genes (54): ANP32B, AP5S1, ARCN1, ATP13A1, ATXN2L, BAZ1B, CCDC86, CHD8, CKAP5, DDX21, DIDO1, DTX1, EFTUD2, EIF5, FMC1-LUC7L2, GNPNAT1, KANSL1, KCMF1, LARP1, MATR3, MAU2, MRPL58, MYSM1, NDST1, NEDD8-MDP1, NSMAF, NUP42, PES1, POLE3, PSMD7, PTPN7, PUM3, RAD23B, RCC2, RUNX1T1, SENP6, SIN3B, SLC16A7, SLC38A1, SLC38A2, SLC7A1, SMAD4, SMARCA4, SORL1, TASOR, TCOF1, TFAP4, TTC17, USP47, WDR12, XPO6, ZNF146, ZNF451, ZZZ3
Column: pone.0299198.s005.xlsx-Down_NaBonly_padj0_05_for_pub-GeneID

Paper: PMC11025866
